Paper: PMC10999922
Source: Rummagene, which extracts columns of genes from supplementary tables. Genes are given as human symbols even where the study used another organism, and not in the table's order.

Column: mmc1.docx-0-ID
Genes (15): ABCD1, ABCD2, AKT2, CPT1A, FABP1, IRS1, IRS2, MLYCD, MTLN, NR4A3, PLIN5, PPARA, PPARD, PPARGC1A, TWIST1
